Paper: PMC9903716 (part 1 of 2)
Gene lists read by software from the paper's tables and supplementary files (Rummagene). Names were converted to human gene symbols, whatever the organism studied; row order is not kept.

Column: mmc17.xlsx-Table_S16_PheWAS_look-up_UKBB-Unnamed_3
Caption: significant (p < 5 × 10−8) pleiotropic associations with at least one other phenotype (**Table S16**)  Table S16. PheWAS look up in the UK Biobank for index variants in GBMI, related to Table S7 and STAR Methods
Genes (41): ABO, AFAP1, APOA5, APOE, ARHGEF12, ATP2B1, BACH2, CADM2, CEP43, CHRNA3, CHRNA4, CUX2, DNM2, ERI1, F11, F2, FADS1, FADS2, FGG, FTO, GAS7, GCKR, GRK5, GSDMB, IL18R1, JAZF1, LPA, MAMSTR, MAPT, MYOC, OVOL1, PNPLA3, SERPINA1, SLC22A7, SLC44A2, SLC4A7, SMAD3, STN1, TRIM31, TSPAN15, ZFHX3

Column: mmc22.xlsx-Table_S21_TWAS-Genes_prioritized_by_the_transcriptome-wide_associations_studies_p-value_2_5E-6_for_asthma_Relates_to_Figure_S12_Table_S22_and_Methods; mmc22.xlsx-Table_S21_TWAS-Unnamed_1
Caption: (Table S19), the gene-level polygenic priority score (PoPS)34 (Table S20), transcriptome-wide association studies (TWASs)35 (**Table S21**)  Table S21. Genes prioritized by the transcriptome-wide association studies (p < 2.5 × 10−6) for asthma, related to Figure S12, Table S22, and STAR Methods
Genes (141): AAMDC, ACO2, ADAM11, AGPAT1, AKIRIN1, AQP11, ATF6B, ATP5MJ, BAG6, C4A, C4B, CASC3, CD79B, CDK2AP1, CEP170B, CEP95, CFAP70, CFB, CISH, CLIC1, CLNS1A, CPNE1, CSDC2, CUL7, CYB561D2, CYP21A2, D2HGDH, ENTPD8, FADS1, FADS2, FAM227B, FBLN7, FBXL20, FCER1G, FKBP1B, FLOT1, FUBP1, GAL3ST2, GPANK1, GSDMA, GSDMB, HEXIM1, HLA-C, HLA-DOB, HLA-DQA1, HLA-DQA2, HLA-DQB1, HLA-DQB2, HLA-DRB1, HLA-DRB5, HLA-G, HSD17B6, HSPA1A, HSPA1L, IER3, IL17RD, IL18R1, IL18RAP, IL32, IL4, IL4R, INPP5B, INTS12, IQCH, ITSN2, JAZF1, KAT8, KIZ, LSM2, LST1, LY6G5B, MEAF6, MED24, MEIOC, MICA, MICB, MPHOSPH9, MSL1, MST1, NCOR1, NCR3, NDUFA6, NEK6, NEMP1, NEXN, NFE2L1, NINL, NIT1, NMT1, NPNT, NRROS, NUDT13, ORMDL3, P4HA2, PCDHB4, PCDHGA6, PDCD1, PDLIM4, PGAP3, PIGL, PNMT, PRRT1, PSMB9, PUSL1, PYGB, RNF5, RPS26, RTP5, SLC22A5, SLC25A42, SLC9A2, SLC9A3, SLX1B, SMAD3, STX1B, STX4, SUOX, TAF7, TBX6, TCAIM, THBS3, THRA, TMEM232, TMEM258, TNFRSF18, TP53I3, TRIT1, TTLL6, UTP15, VARS2, WDR36, WHR1, XRN2, ZNF197, ZNF253, ZNF446, ZNF501, ZNF502, ZNF646, ZSCAN18, ZSWIM7

Column: main.nxml--Gene
Caption: 87 loci, a protein-coding variant was either the most significant one (n = 26) (**Table 1**)  Lead variants that are protein coding within 26 disease-associated loci identified in the multi-biobank multi-ancestry meta-analyses in GBMIPLAUMTMR11CENPQPLCE1RTL1ZSCAN5ASERPINA1APOEGCKRSLC22A12INHBCTERTSPDL1ANGPTL7MYOCSIX6ALDH2F5VWFSTAB2TNFRSF8COL16A1TLR1SLC39A8OTULINLZDHHC12
Genes (26): ALDH2, ANGPTL7, APOE, CENPQ, COL16A1, F5, GCKR, INHBC, MTMR11, MYOC, OTULINL, PLAU, PLCE1, RTL1, SERPINA1, SIX6, SLC22A12, SLC39A8, SPDL1, STAB2, TERT, TLR1, TNFRSF8, VWF, ZDHHC12, ZSCAN5A

Column: mmc12.xlsx-Table_S11_Loci_diff_by_ancestry-Unnamed_7
Caption: effect sizes across ancestry (p value for Cochran’s Q test across ancestry < 1/486) (**Table S11**)  Table S11. Genome-wide significant loci with index variants that have different effect sizes across ancestries, related to Figure 5 and Table S7
Genes (10): ABO, ALDH16A1, ARHGEF12, CHRNA3, IL4R, LPA, SERPINA1, SLC2A9, SPDL1, TNRC18

Column: mmc13.xlsx-Table_S12_Loci_not_in_EUR_only-Unnamed_8
Caption: in the EUR-only meta-analyses, and including non-EUR samples yielded 163 more loci (Figure S5A; **Table S12**)  Table S12. 163 loci that were not significant in the biobank meta-analysis, restricted to the analyses of individuals of European ancestries in GBMI, related to Figures 5 and S5 and Table S7
Genes (88): ABO, AFAP1, ALDH2, ANGPT1, AOPEP, APOA5, ATP2B1, BCAS3, BCL2, BCL2L12, BLK, BORCS5, CADM2, CAMK2G, CASZ1, CCDC13, CD226, CENPQ, CEP43, COL4A1, CYP2A6, DNM2, ERI1, FAM13A, FAM227B, FAM53B, FCGRT, FNDC3B, FOXK1, FPR3, GGACT, GNAS, GTF2E2, HCRTR2, HIC1, HNF1B, HNF4A, HNF4G, HTR4, INSR, ITPKB, KYNU, LHPP, LILRB2, LPP, LRP2, MAML3, MAPKAPK5, MRC2, MTMR11, NAA38, NCOA1, NEURL1, NSD1, OR10J5, PDE1A, PDE3A, PLA2G6, PLCE1, PLEKHA7, PPHLN1, PRR5L, RAB24, RARB, RASGEF1A, RORA, SERPINE2, SH3PXD2A, SIK3, SLC22A7, SLMAP, SMG6, SNX29, SRSF3, THOP1, THSD4, THSD7A, TRAIP, TRDN, TSPAN8, VTA1, WBP11, XRN1, ZBTB25, ZC3H12D, ZFHX3, ZNF365, ZNF827

Column: mmc18.xlsx-Table_S17_Gout_loci_urate_acid-Unnamed_10
Caption: and most of these loci were also associated with other relevant traits and diseases (**Table S17**)  Table S17. Summary of the loci identified for gout, related to Figure 5, Table S7, and STAR Methods
Genes (35): A1CF, AAK1, ALDH16A1, ALDH2, ARID1A, BCAS3, BICC1, CADM2, FAM53B, GCKR, GNAS, HCRTR2, HNF4A, HNF4G, HSP90AA1, IGF1R, INHBC, LRP2, MLXIPL, PDE1A, PKD2, PNPLA3, PPHLN1, RAB24, SFMBT1, SHLD2, SLC16A9, SLC17A1, SLC22A12, SLC22A7, SLC2A9, TMEM171, TRIM31, USP38, ZNF827

Column: mmc20.xlsx-Table_S19_DEPICT_gene-Unnamed_4
Caption: for genomic research. We applied several methods to prioritize potentially functional genes, including DEPICT (**Table S19**)  Table S19. Gene prioritization by DEPICT with FDR ≤ 0.01, related to Figure S12, Table S22, and STAR Methods
Genes (337): ABCA6, ABCA8, ABCG2, ABI3, ACKR1, ACKR5, ACP2, ADAM19, ADAMTS4, ADAMTS9, ADGRE3, AFAP1, AHR, AKAP10, AKIRIN1, ALDH2, ALOX15, ANGPT1, ANKRD28, ANTXR1, AP1S3, AP5B1, APLF, APOL4, ARHGEF3, ARL13B, ASXL1, ATP8B2, ATP8B4, BACH2, BANK1, BCL2, BCL2L11, BCL3, BCL6, BCL7C, BICC1, BRD4, C1GALT1, CAMK4, CAPSL, CAV1, CAV2, CBL, CCL19, CCL21, CD247, CD28, CD70, CDC42SE2, CDH11, CFL1, CHD1, CHSY3, CISH, CLEC16A, CLEC4C, COL11A1, CPNE8, CREM, CSF2, CSF3, CTNND1, CTSB, CTSC, CTSW, CYFIP2, CYP1B1, DCAF1, DEF6, DENND1A, DENND3, DEXI, DMXL1, DPP4, DRAM1, DUSP16, DUSP22, EIF4E3, EMSY, EPC1, ERI1, ESYT1, EXOC4, F2, F5, FASLG, FBXL19, FBXL20, FBXO11, FCER1A, FCER1G, FERMT2, FGA, FGB, FGF7, FGG, FMNL1, FMNL3, FNDC9, FNIP1, GADD45G, GAK, GATA3, GCA, GLB1, GLIS3, GNA15, GNGT2, GNPDA1, GPATCH8, GPR18, GPR183, GSAP, GSDMB, GTPBP2, H1-0, HAS2, HDAC7, HEMK1, HGF, HHEX, HIVEP2, HYAL2, ID2, IFIH1, IKZF3, IKZF4, IL13, IL18R1, IL18RAP, IL1R1, IL1RAP, IL2, IL21, IL21R, IL2RA, IL2RB, IL3, IL33, IL33R, IL4R, IL5, IL6, IL6R, IL7R, INHBC, INPP5B, INTS12, IRF1, IRF8, ITGA2B, ITGB8, ITK, ITPKB, ITPR2, JAZF1, JMJD1C, KAT5, KDM6B, KIF3B, KMT5A, KYNU, LIMD1, LMO7, LRMDA, LRRK1, MAD1L1, MAD2L1BP, MANF, MAP3K14, MAP4K4, MAPKAPK3, MBD5, MED1, MED24, MED26, MEI1, MFHAS1, MGA, MIIP, MLKL, MNT, MSL2, MTF1, NAB2, NCKAP1L, NDST2, NEK6, NEMP1, NFE2, NFIA, NOL4L, NOX4, NR1H3, NRROS, NSUN3, ORAI3, ORMDL3, OTULIN, PCSK7, PDCD1LG2, PHACTR1, PIGX, PIK3CD, PITPNM2, PKN3, PLAGL2, PLAU, PLCE1, PLCG2, PLCL2, PLD1, PLEK, PLEKHG1, PLXNC1, PNPLA6, POFUT1, POLH, PREX1, PRKCQ, PROC, PROS1, PRR5L, PRSS23, PSTPIP1, PTPRC, PTPRJ, RABGAP1L, RAD51B, RAD54L2, RALBP1, RAPGEF6, RARA, RASIP1, RBBP8, RBM17, RC3H1, RETREG3, RIC1, RILPL2, RIN3, RORA, RORC, RPL23, RPTOR, RUNX1, RUNX3, SATB1, SBNO1, SCAF8, SEC24C, SEC31B, SELE, SELL, SELP, SERPINB7, SERTAD2, SESN1, SESN3, SETD1A, SETD5, SH2B3, SIK3, SLC34A2, SLC35E1, SLC39A8, SLC4A2, SLC9B2, SLFN5, SMAD3, SMARCC2, SMARCE1, SMG6, SNIP1, SPEF2, SRF, STAG1, STAT3, STAT5A, STAT5B, STAT6, STEAP4, STX4, STXBP2, SUMO4, SURF4, SUZ12, SYMPK, TAB2, TBC1D13, TBL1XR1, TBX21, TDRKH, TESK2, TESPA1, TG, TGFBR1, THAP12, THEMIS, TJAP1, TLR1, TLR10, TLR6, TM9SF4, TMEM239, TMEM259, TNFAIP3, TNFAIP8, TNFRSF1B, TNFRSF8, TNFSF15, TNFSF4, TNFSF8, TOB2, TSLP, UBAC2, UBE2D3, UPB1, UST, VWF, WBP11, WHAMM, WIPF2, XAB2, YRDC, ZBTB10, ZBTB46, ZC3H12D, ZC3H7B, ZFP36L1, ZGPAT, ZNF217, ZNF507, ZNF646, ZNF827, ZSWIM8

Column: mmc20.xlsx-Table_S19_DEPICT_gene-Unnamed_5
Genes (339): ABCA6, ABCA8, ABCG2, ABI3, ACKR1, ACKR5, ACP2, ADAM19, ADAMTS4, ADAMTS9, ADGRE3, AFAP1, AHR, AKAP10, AKIRIN1, ALDH2, ALOX15, ANGPT1, ANKRD28, ANTXR1, AP1S3, APLF, APOL4, ARHGEF3, ARL13B, ASXL1, ATP8B2, ATP8B4, BACH2, BANK1, BCL2, BCL2L11, BCL3, BCL6, BCL7C, BICC1, BRD4, C1GALT1, CAMK4, CAPSL, CAV1, CAV2, CBL, CCL19, CCL21, CD247, CD28, CD70, CDC42SE2, CDH11, CFL1, CHD1, CHSY3, CISH, CLEC16A, CLEC4C, COL11A1, CPNE8, CREM, CSF2, CSF3, CTNND1, CTSB, CTSC, CTSW, CWC25, CYFIP2, CYP1B1, DCAF1, DEF6, DENND1A, DENND3, DEXI, DMXL1, DPP4, DRAM1, DUSP16, DUSP22, EIF4E3, EMSY, EPC1, ERI1, ESYT1, EXOC4, F2, F5, FASLG, FBXL19, FBXL20, FBXO11, FCER1A, FCER1G, FERMT2, FGA, FGB, FGF7, FGG, FMNL1, FMNL3, FNDC9, FNIP1, GADD45G, GAK, GATA3, GCA, GLB1, GLIS3, GNA15, GNGT2, GNPDA1, GPATCH8, GPR18, GPR183, GSAP, GSDMB, GTPBP2, H1-0, HAS2, HDAC7, HEMK1, HGF, HHEX, HIVEP2, HYAL2, ID2, IFIH1, IKZF3, IKZF4, IL13, IL18R1, IL18RAP, IL1R1, IL1RAP, IL2, IL21, IL21R, IL2RA, IL2RB, IL3, IL33, IL33R, IL4R, IL5, IL6, IL6R, IL7R, INHBC, INPP5B, INTS12, IRF1, IRF8, ITGA2B, ITGB8, ITK, ITPKB, ITPR2, JAZF1, JMJD1C, KAT5, KDM6B, KIF3B, KMT5A, KYNU, LIMD1, LMO7, LRMDA, LRRK1, MAD1L1, MAD2L1BP, MANF, MAP3K14, MAP4K4, MAPKAPK3, MBD5, MED1, MED24, MED26, MEI1, MFHAS1, MGA, MIIP, MLKL, MNT, MSL2, MTF1, NAB2, NCKAP1L, NDST2, NEK6, NEMP1, NFE2, NFIA, NOL4L, NOX4, NR1H3, NRROS, NSUN3, ORAI3, ORMDL3, OTULIN, PCSK7, PDCD1LG2, PHACTR1, PIGX, PIK3CD, PITPNM2, PKN3, PLAGL2, PLAU, PLCE1, PLCG2, PLCL2, PLD1, PLEK, PLEKHG1, PLXNC1, PNPLA6, POFUT1, POLH, PREX1, PRKCQ, PROC, PROS1, PRR5L, PRSS23, PSTPIP1, PTPRC, PTPRJ, RABGAP1L, RAD51B, RAD54L2, RALBP1, RAPGEF6, RARA, RASIP1, RBBP8, RBM17, RC3H1, RETREG3, RIC1, RILPL2, RIN3, RORA, RORC, RPL23, RPTOR, RUNX1, RUNX3, SATB1, SBNO1, SCAF8, SEC24C, SEC31B, SELE, SELL, SELP, SERPINB7, SERTAD2, SESN1, SESN3, SETD1A, SETD5, SH2B3, SIK3, SLC34A2, SLC35E1, SLC39A8, SLC4A2, SLC9B2, SLFN5, SMAD3, SMARCC2, SMARCE1, SMG6, SNIP1, SPEF2, SPIB, SPMAP1, SRF, STAG1, STAT3, STAT5A, STAT5B, STAT6, STEAP4, STX4, STXBP2, SUMO4, SURF4, SUZ12, SYMPK, TAB2, TBC1D13, TBL1XR1, TBX21, TDRKH, TESK2, TESPA1, TG, TGFBR1, THAP12, THEMIS, TJAP1, TLR1, TLR10, TLR6, TM9SF4, TMEM239, TMEM259, TNFAIP3, TNFAIP8, TNFRSF1B, TNFRSF8, TNFSF15, TNFSF4, TNFSF8, TOB2, TSLP, UBAC2, UBE2D3, UPB1, UST, VWF, WBP11, WHAMM, WIPF2, XAB2, YRDC, ZBTB10, ZBTB46, ZC3H12D, ZC3H7B, ZFP36L1, ZGPAT, ZNF217, ZNF507, ZNF646, ZNF827, ZSWIM8

Column: mmc9.xlsx-Table_S8_Loci_with_coding_index-Unnamed_8
Caption: r2 > 0.8 (n = 61 additional). 18 of these 87 loci were novel (**Table S8**)  Table S8. Loci with index variants that are coding variants or in LD (r2 > 0.8) with significantly associated coding variants, related to Table 1
Genes (56): AAGAB, ABO, ALDH2, ARID3C, BAG3, BCL2L11, BTC, C14orf39, CDHR3, CDKN1A, CHRNA5, COL11A1, CRIP3, D2HGDH, EP300, EPB41L4A, F10, FGA, FUT2, GNL2, GSDMB, HLA-DQA1, HNF4G, IL13, IL33R, IL4R, IL6R, IL7R, ITPKB, LILRB2, LRP2, MICA, MLXIPL, MMUT, MTX1, MUC5AC, NAA25, PLCE1, PLEK, PNPLA3, PROS1, PSMB7, RTEL1, SBNO1, SH2B3, SHLD2, SIX5, SLC17A4, SLC44A2, SPPL2C, TG, TNFAIP3, TRIOBP, TSBP1, ZNF646, ZNF676

Column: mmc14.xlsx-Table_S13_Loci_diff_between_sex-Unnamed_9
Caption: effect sizes between males and females (p value for Cochran’s Q test < 1/479) (**Table S13**)  Table S13. Genome-wide significant loci with different effect sizes in males and females, related to Figures 5 and S6 and Table S7
Genes (5): AFAP1, ALDH16A1, ALDH2, ARHGEF12, PKD2

Column: mmc21.xlsx-Table_S20_PoPs_top1pct_gene-Genes_prioritization_with_the_highest_1_of_PoPS_score_Relates_to_Figure_S12_Table_S22_and_Methods
Caption: prioritize potentially functional genes, including DEPICT (Table S19), the gene-level polygenic priority score (PoPS)34 (**Table S20**)  Table S20. Gene prioritization (with the highest 1% of PoPS score), related to Figure S12, Table S22, and STAR Methods
Genes (1731): AADAT, AASS, ABCA1, ABCA13, ABCA9, ABCB1, ABCC9, ABCG1, ABCG2, ABCG5, ABHD2, ABI2, ABI3BP, ABL1, ABL2, ABLIM1, ACADVL, ACD, ACE, ACKR3, ACOX1, ACP5, ACSL5, ACTA1, ACTB, ACTN1, ACTN4, ACVR1B, ACVR2B, ACVRL1, ADAM10, ADAM23, ADAMTS1, ADAMTS20, ADAMTS3, ADAMTS4, ADARB2, ADCY3, ADCY5, ADCY7, ADCY8, ADCY9, ADD1, ADD2, ADGRG6, ADIPOQ, ADORA2B, ADRA1B, ADRB1, ADRB2, AEBP1, AGFG2, AGR2, AGT, AGTR1, AHR, AKAP1, AKT1, ALB, ALCAM, ALDH1A2, ALDH1A3, ALOX12, ALOX5AP, AMBP, AMFR, AMHR2, AMIGO2, ANGPT1, ANGPTL4, ANK3, ANKRD36C, ANO1, ANTXR2, ANXA2, AOAH, AP2S1, AP3M2, APC, APH1A, APLP1, APOA1, APOA2, APOA5, APOB, APOBEC3C, APOC1, APOC3, APOD, APOE, APOM, APP, APRT, AQP1, ARAP1, ARAP3, ARG1, ARHGAP15, ARHGAP24, ARHGAP27, ARHGAP29, ARHGAP35, ARHGEF16, ARHGEF2, ARID3A, ARID5B, ARL17B, ARL3, ARPC1B, ARPC5L, ARPP21, ARRDC3, ARSB, ASH2L, ASS1, ATM, ATP1A1, ATP1A3, ATP1B1, ATP2A3, ATP2B4, ATP5F1B, ATP5MC1, ATP5MC2, ATP5ME, ATP5MF, ATP6V1C2, ATRN, AUTS2, AZGP1, B3GALT2, B3GAT3, B4GALT1, BACH2, BAD, BAG3, BAK1, BANK1, BARX2, BASP1, BATF, BAX, BBC3, BCAM, BCAR3, BCL11A, BCL11B, BCL2, BCL2L1, BCL6, BCR, BDKRB2, BDNF, BHLHE22, BHLHE40, BHLHE41, BHMT, BICC1, BIN2, BIRC2, BIRC3, BLK, BLNK, BLVRB, BMP2, BMP2K, BMP4, BMPR1A, BMPR1B, BMPR2, BPTF, BRAP, BRCA1, BRCA2, BRINP3, BSG, BTG1, BTG2, BTLA, BTRC, C16orf89, C1QA, C1QB, C1QBP, C1QC, C1QTNF7, C2, C3, C7, CA4, CACNA1A, CACNA1E, CACNA2D2, CADM1, CALD1, CALM1, CALML3, CALML4, CALR, CAMK2A, CAMK2N1, CAMK4, CANX, CARD11, CARHSP1, CARM1, CARMIL1, CARTPT, CASP3, CASP8, CAV1, CAV3, CBL, CBX1, CBX3, CCBE1, CCDC141, CCDC3, CCK, CCKBR, CCL19, CCL2, CCL8, CCN1, CCN3, CCNB1, CCND1, CCND2, CCNE1, CCNO, CCR2, CCR4, CCR6, CCR7, CD160, CD19, CD1C, CD2, CD226, CD247, CD27, CD28, CD300C, CD300E, CD300LF, CD36, CD3D, CD3E, CD3G, CD4, CD40, CD44, CD47, CD63, CD68, CD7, CD72, CD74, CD79A, CD81, CD82, CD83, CD86, CD8A, CD9, CDC14B, CDC20, CDC42, CDC42EP1, CDH11, CDH13, CDH23, CDH5, CDH8, CDK1, CDK2, CDK4, CDK5R1, CDK6, CDK9, CDKN1A, CDKN1B, CDKN1C, CDKN2A, CDKN2C, CEBPA, CEBPB, CEBPD, CELF2, CELSR1, CFD, CFH, CFI, CFTR, CGNL1, CH25H, CHD3, CHD4, CHD7, CHN1, CHRM1, CHRM3, CHRNA1, CHRNA2, CHRNA3, CHRNA4, CHRNA5, CHRNA6, CHRNA7, CHRNB1, CHRNB2, CHRNB3, CHRNB4, CHRNE, CHRNG, CHST1, CHST12, CHST15, CHST2, CITED2, CKB, CLCF1, CLCN3, CLDN10, CLDN11, CLDN15, CLEC12A, CLMN, CLN3, CLNK, CLU, CMKLR1, CMTM5, CNBP, CNR1, CNTRL, COBLL1, COL18A1, COL1A1, COL1A2, COL23A1, COL2A1, COL3A1, COL4A3, COL5A1, COL5A2, COL6A3, COL9A1, COLEC12, COX5B, COXFA4L3, CPE, CPED1, CPLX2, CPM, CRABP1, CREBBP, CRH, CRHR1, CRIP1, CRKL, CRTAC1, CRTAM, CRY1, CRYAB, CSF1, CSF1R, CSF2, CSF2RB, CSGALNACT1, CSPG4, CTBP2, CTC1, CTHRC1, CTLA4, CTNNB1, CTSB, CTSC, CTTN, CTTNBP2, CUL3, CUX1, CX3CR1, CXCL1, CXCL12, CXCL14, CXCL2, CXXC5, CYLD, CYP11A1, CYP17A1, CYP19A1, CYP1B1, CYTIP, DAB1, DAB2, DAB2IP, DAPP1, DBH, DCC, DCN, DCTN5, DDIT4, DHCR7, DHFR, DHRS9, DIABLO, DKK1, DLC1, DLG1, DLG2, DLG4, DLGAP1, DLL1, DLL3, DLX5, DMTN, DNAAF1, DNAH11, DNAH5, DNASE1L3, DNM1, DNM2, DNMT3B, DOCK10, DOCK2, DOCK4, DOCK5, DOK5, DOT1L, DPP4, DPPA4, DRD1, DRD2, DRD3, DSC1, DSCAM, DSCAML1, DSE, DST, DUSP4, DUSP6, DYNLL2, DYNLRB1, E2F1, E2F4, EBF1, ECE1, ECM1, EDEM1, EDEM3, EDIL3, EDNRA, EDNRB, EEF2, EFEMP1, EFTUD2, EGF, EGFR, EGLN3, EGR1, EHD1, EHD4, EIF3G, EIF5A, ELL2, ELN, ELOB, EMILIN1, EMP3, ENG, ENOPH1, ENPP2, ENPP5, ENPP6, EOMES, EP300, EPB41, EPB41L2, EPHA1, EPHA3, EPHB1, EPHB3, EPHB6, EPN2, ERBB2, ERBB3, ERBB4, ERCC3, ERG, ERN1, ESR1, ESR2, ESRRA, ESRRG, ETS1, EVI2A, EVI2B, EXOC6, EXT2, EYA4, F10, F12, F13A1, F2, F2R, F3, F5, FABP1, FABP4, FADD, FADS2, FADS3, FAM107A, FAM110D, FAM111A, FAM167B, FAM43A, FAM89A, FAS, FASLG, FBN1, FBXO2, FBXW11, FCER1A, FCER1G, FCGR1A, FCRLA, FERMT1, FES, FEZ1, FGB, FGD2, FGD3, FGF1, FGF10, FGF8, FGF9, FGFBP1, FGFR1, FGFR2, FGFR3, FGG, FGR, FKBP1A, FKBP5, FLI1, FLT1, FLT3LG, FMNL1, FMO1, FMO2, FN1, FNBP1, FOS, FOSL2, FOXC1, FOXC2, FOXF1, FOXO3, FOXP1, FOXP2, FOXS1, FRAS1, FRMD4A, FSCN1, FSHR, FST, FSTL1, FSTL3, FTH1, FURIN, FYB1, FYN, FZD1, G0S2, G6PC1, GAB2, GABBR1, GABRA1, GABRG1, GAD1, GADD45G, GAL, GALNTL6, GARNL3, GAS1, GAS7, GATA2, GATA3, GATAD2B, GCH1, GCHFR, GCLC, GDF5, GDI2, GEM, GFRA2, GGCX, GGT1, GIGYF1, GIMAP1, GIMAP5, GJA1, GJB5, GLI3, GLRA1, GLS2, GLUL, GNAI2, GNAI3, GNGT2, GP1BA, GP5, GP9, GPI, GPR171, GPR183, GPX1, GPX2, GPX3, GRAMD4, GRB14, GRB2, GREM1, GRIA2, GRIN1, GRIN2A, GRN, GSK3B, GSN, GSTA1, GSTO1, GSTP1, GTF2F1, GYS1, H1-2, H2AX, H2BC11, H2BC21, H3-4, H3C15, HAND1, HAND2, HAP1, HAUS1, HAUS8, HBA1, HBB, HBEGF, HCRTR2, HDAC1, HDAC2, HDAC3, HDAC4, HDAC5, HDAC7, HDAC9, HGF, HHEX, HIF1A, HIF1AN, HIGD1B, HIP1, HIPK2, HLA-DMB, HLA-DQA1, HLA-DQB1, HLA-DRB1, HLX, HMCN1, HMGA1, HMGA2, HMGB2, HMGCS1, HMOX1, HNF1A, HNF4A, HNRNPD, HNRNPH1, HOXA5, HOXB5, HOXB6, HPCA, HPGD, HR, HRAS, HS3ST4, HSD11B1, HSD17B2, HSD17B6, HSD3B7, HSF1, HSP90AA1, HSP90AB1, HSP90B1, HSPA4, HSPA5, HSPA6, HSPB1, HSPBAP1, HSPD1, HSPG2, HTATIP2, HTRA1, HTRA2, HTRA3, HTT, ICAM1, ICOS, ICOSLG, ID1, ID2, ID3, IDO2, IER3, IFIT2, IFIT3, IFNG, IFNGR1, IFT172, IFT20, IFT88, IGF1, IGF1R, IGF2, IGF2R, IGFBP3, IGFBP4, IGFBP5, IGFBP6, IGFBP7, IGFBPL1, IHH, IKBKB, IKZF1, IKZF2, IKZF3, IL10, IL12B, IL13, IL18, IL18R1, IL1B, IL1R1, IL1RN, IL2, IL21R, IL23A, IL23R, IL27RA, IL2RA, IL2RB, IL33R, IL4, IL4I1, IL4R, IL6, IL6R, IL6ST, IL7R, INHBA, INPP4A, INPP4B, INPP5D, INPP5J, INS, INSIG1, INSR, INVS, IREB2, IRF1, IRF2, IRF3, IRF4, IRF7, IRF8, ISG15, ISL1, ISLR2, ITCH, ITGA1, ITGA2B, ITGAV, ITGB1, ITGB3, ITGB5, ITGB7, ITGB8, ITK, ITPKB, ITPR1, ITPR2, ITPR3, ITSN1, JAG1, JAG2, JAK1, JAK2, JAK3, JARID2, JCHAIN, JSRP1, JUN, JUNB, JUND, JUP, KALRN, KANSL1, KAT2B, KCNA1, KCNAB1, KCNE1, KCNJ6, KCNMB1, KCNN4, KDR, KIAA0040, KIAA1217, KIF1B, KIF3B, KIF5A, KIF5B, KIT, KITLG, KL, KLF2, KLF4, KLKB1, KLRB1, KLRC2, KMT2A, KNG1, KPNA2, KPNB1, KRAS, KRT19, KRT8, LAIR1, LAMA1, LAMA2, LAMA3, LAMA4, LAMA5, LAMB1, LAMC1, LAMC3, LAPTM5, LASP1, LAT, LATS1, LAYN, LBH, LCAT, LCK, LCP2, LDB1, LDLR, LEF1, LEP, LEPR, LFNG, LGALS1, LGALS2, LGI4, LGMN, LGR4, LHCGR, LHFPL6, LIAS, LIF, LIG4, LIN28A, LIPA, LIPC, LIPE, LLGL1, LMBR1L, LMCD1, LMNA, LMO4, LMX1B, LOX, LPAR6, LPIN1, LPL, LRATD1, LRP1, LRP5, LRP6, LRRK1, LRRK2, LST1, LTA, LTB, LTBP3, LTC4S, LY6E, LY6H, LYN, LYPD1, LYST, LYZ, MAD1L1, MAD2L1, MAF, MAFB, MAFF, MAL, MAML1, MAN1C1, MAP1B, MAP2K1, MAP2K6, MAP4K4, MAP4K5, MAPK1, MAPK10, MAPK3, MAPK7, MAPK8, MAPK8IP1, MAPK8IP3, MAPT, MARK2, MATK, MAVS, MBP, MCTP1, MDK, MDM2, MECOM, MED1, MEF2C, MEIS2, MEN1, MERTK, MET, MFAP2, MFGE8, MFHAS1, MFNG, MGAT2, MGLL, MGP, MGRN1, MGST1, MGST2, MGST3, MITF, MKKS, MKS1, MKX, MLLT11, MLPH, MME, MMP3, MMRN1, MN1, MNAT1, MPDZ, MPZ, MRAP, MRTFB, MS4A2, MSC, MSH2, MT1E, MT1F, MT1G, MT2A, MTAP, MTHFR, MTOR, MUC1, MUC13, MUC16, MUC17, MUC19, MUC20, MUC21, MUC4, MUC7, MUCL1, MX1, MXD4, MYB, MYC, MYD88, MYF5, MYH10, MYH11, MYH9, MYL2, MYL4, MYLK, MYO1E, MYO1F, MYO1G, MYO5A, MYOF, MYRF, NAB2, NAPSA, NCK2, NCKAP1L, NCKAP5, NCOA1, NCOA3, NCOA6, NCOR1, NCOR2, NCR3, NCSTN, NDNF, NDRG1, NDUFS4, NEB, NECTIN2, NEDD4, NEDD4L, NEDD8, NEIL3, NEU2, NEUROD2, NEUROG1, NEXN, NF1, NFATC1, NFATC2, NFE2, NFIL3, NFIX, NFKB1, NFKB2, NFKBIA, NFKBID, NFKBIZ, NGLY1, NHERF1, NID1, NID2, NINJ2, NKX2-3, NKX2-5, NKX3-2, NKX6-1, NLGN1, NMBR, NOD2, NOG, NOS3, NOSTRIN, NOTCH1, NOTCH3, NPAS1, NPAS4, NPC1, NPHS1, NPLOC4, NPPA, NPR3, NQO1, NR1H2, NR1H3, NR2F2, NR3C1, NR4A1, NR4A2, NR4A3, NR5A1, NR5A2, NRAS, NRG1, NRIP1, NRP1, NRP2, NRTN, NRXN3, NSF, NSG1, NSMCE4A, NTF3, NTM, NTRK1, NTRK2, NTRK3, NUCLEOLIN, NUMA1, NXN, NXPE3, OCA2, OGG1, OLFML2A, OLFML2B, ONECUT2, OSBPL5, OSGIN1, OSR1, OSTN, OTX1, OTX2, P2RY1, P2RY14, P4HA1, PABPC1L, PAFAH1B1, PAICS, PAK1, PAPPA, PAQR7, PARK7, PAWR, PAX6, PAX8, PAXIP1, PBX1, PBX3, PCDH9, PCDHGA1, PCDHGA10, PCDHGA11, PCDHGA12, PCDHGA2, PCDHGA3, PCDHGA4, PCDHGA5, PCDHGA6, PCDHGA7, PCDHGA8, PCDHGA9, PCDHGB1, PCDHGB2, PCDHGB3, PCDHGB4, PCDHGB6, PCDHGB7, PCDHGC3, PCK1, PCSK1, PCSK5, PCSK6, PCSK9, PDCD1, PDE1A, PDE2A, PDE3B, PDE4B, PDE6B, PDE7B, PDGFA, PDGFB, PDGFRA, PDGFRB, PDIA3, PDPK1, PER1, PERP, PEX5L, PF4, PFKFB3, PFKL, PGF, PHACTR1, PHC2, PHLDA2, PHOX2A, PID1, PIGL, PIK3CA, PIK3CD, PIK3IP1, PIK3R1, PIK3R3, PIK3R5, PIM1, PITPNC1, PITX2, PKD1, PKD2, PKDCC, PKHD1L1, PKLR, PKP2, PKP3, PLA2G5, PLAC8, PLAU, PLAUR, PLCB4, PLCE1, PLCG1, PLCG2, PLEK, PLEKHA4, PLEKHM1, PLIN2, PLK1, PLTP, PLXDC1, PLXDC2, PLXNA2, PMAIP1, PMEPA1, PML, PMP22, PNMT, PNP, POLD4, POLL, POLR2A, POLR2E, POLR2F, POLR2I, POLR2L, POMC, POR, POSTN, POT1, POU2AF1, POU3F1, POU3F3, POU4F1, POU6F2, PPARA, PPARD, PPARG, PPBP, PPIB, PPM1G, PPM1K, PPP1CA, PPP1CC, PPP1R15A, PPP1R1B, PPP1R9B, PPP2R2C, PPP3CA, PRDM8, PREX2, PRICKLE1, PRKACA, PRKACG, PRKAR1A, PRKAR1B, PRKAR2A, PRKCA, PRKCB, PRKCD, PRKCE, PRKCI, PRKCQ, PRKCZ, PRKDC, PRKG1, PRKN, PRLR, PRNP, PROC, PRODH, PROK2, PROM1, PROS1, PROX1, PRPF40B, PRSS23, PRTFDC1, PSEN1, PSIP1, PSMD14, PSMD2, PSTPIP2, PTCH1, PTEN, PTGDS, PTGER1, PTGER3, PTGES3, PTGIR, PTGS1, PTGS2, PTHLH, PTK2, PTK2B, PTN, PTPN11, PTPN22, PTPN6, PTPRC, PTPRE, PTPRJ, PTPRM, PTPRS, PXN, PYGL, QKI, QPRT, QSOX1, RAB15, RAB27B, RAB3A, RAB5B, RAB6A, RAC1, RAD51, RAF1, RAI1, RAI14, RALBP1, RALGDS, RAMP1, RAP1GAP, RAPGEF5, RARA, RARB, RASA3, RASAL1, RASSF8, RASSF9, RB1, RBFOX1, RBL1, RBM19, RBMS3, RBP4, RBPMS, REL, RELA, RELB, RELN, REN, REP15, RGCC, RGS1, RGS14, RGS2, RGS5, RGS6, RHAG, RHOA, RHOC, RHOG, RHOH, RHOQ, RING1, RND1, RNF125, RNF43, RNF8, ROBO1, ROBO3, RORA, RPA1, RPAP2, RPE65, RPH3A, RPH3AL, RPL3, RPL7A, RPS27A, RPS6KB1, RPTOR, RRAS2, RSAD2, RSPO1, RSPO2, RSPO3, RTKN, RTKN2, RUNX1, RUNX1T1, RUNX2, RUNX3, RUVBL1, RUVBL2, RXRA, RXRG, RYK, RYR1, S100A10, S100A4, S100A6, SALL4, SAMD4A, SAR1B, SARDH, SATB1, SBSPON, SCARB1, SCN1B, SCT, SCUBE1, SDK1, SEC14L2, SELP, SELPLG, SEMA3A, SEMA3D, SEMA5A, SEPTIN3, SEPTIN9, SERPINA1, SERPINC1, SERPINE2, SERPINF1, SERPINF2, SERPING1, SERPINI1, SESN3, SF1, SFN, SFRP1, SFRP2, SGPL1, SH2B1, SH2B3, SH2D1B, SH2D2A, SH3PXD2B, SHANK3, SHARPIN, SHC1, SHH, SHMT1, SIGMAR1, SIN3A, SIN3B, SIRT1, SIX1, SKI, SLA, SLA2, SLAMF1, SLC11A2, SLC12A1, SLC12A9, SLC16A3, SLC16A9, SLC17A1, SLC17A3, SLC18A2, SLC22A11, SLC22A12, SLC22A15, SLC22A5, SLC26A4, SLC27A5, SLC2A2, SLC2A3, SLC2A6, SLC2A9, SLC30A10, SLC34A1, SLC34A3, SLC38A11, SLC39A1, SLC3A2, SLC43A1, SLC4A11, SLC4A4, SLC5A2, SLC6A15, SLC6A19, SLC8A1, SLCO2B1, SLCO3A1, SLFN5, SLIT2, SLIT3, SLK, SMAD1, SMAD2, SMAD3, SMAD4, SMAD6, SMAD7, SMARCA4, SMARCB1, SMARCC1, SMARCD1, SMC3, SMC6, SMIM5, SMOX, SNAI1, SNAP25, SNCA, SNRPB, SNRPD1, SNRPD2, SNRPD3, SNRPE, SNTA1, SNTB1, SNX9, SOCS1, SOCS2, SOCS3, SOD3, SOS1, SOST, SOSTDC1, SOX11, SOX18, SOX4, SP1, SP100, SPARC, SPECC1, SPHK1, SPI1, SPINT2, SPNS2, SPOCK2, SPP1, SPRY1, SPRY2, SPTA1, SPTBN1, SQSTM1, SRC, SS18, SSPN, ST3GAL2, ST3GAL4, ST3GAL6, STAB1, STAG1, STAT1, STAT3, STAT4, STAT5A, STAT5B, STAT6, STIM1, STING1, STK11, STK17B, STK24, STK3, STMN1, STMN2, STN1, STRA6, STRN, STRN3, STUB1, STX1A, STX5, STXBP6, SULF1, SUMO1, SUMO2, SUMO4, SUPT4H1, SYK, SYNE2, SYNGAP1, SYNJ1, SYNJ2, SYNPO, SYT1, SYTL2, TAC1, TACR1, TAGLN, TAL1, TAMALIN, TBX1, TBX18, TBX20, TBX21, TBX3, TCEA1, TCF21, TCF3, TCF4, TCF7, TCF7L2, TCIM, TCL1A, TDO2, TERF1, TERF2, TERF2IP, TERT, TESPA1, TFAP2A, TFAP2B, TFB1M, TFPI, TFRC, TGDS, TGFB1, TGFB2, TGFB3, TGFBI, TGFBR1, TGFBR2, TGFBR3, TGM2, THAP7, THBD, THBS1, THBS3, THRA, THRB, THSD1, THSD7A, TIAM1, TINF2, TLCD2, TLE1, TLR4, TMBIM1, TMEM176B, TMOD1, TMTC1, TMTC2, TNF, TNFAIP3, TNFRSF12A, TNFRSF13B, TNFRSF18, TNFRSF1B, TNFRSF25, TNFRSF4, TNFRSF9, TNFSF11, TNFSF12, TNFSF14, TNFSF4, TNIP1, TNNC1, TNNT2, TNR, TNS1, TOM1L2, TOX, TOX2, TP53, TP63, TP73, TPD52L1, TPI1, TRABD2B, TRAF1, TRAF2, TRAF3, TRAF6, TRIM25, TRIM47, TRIO, TROAP, TRPA1, TRPS1, TSHZ2, TSPAN1, TSPAN15, TUBA1A, TUBB6, TXK, TYMP, TYMS, TYROBP, UBA52, UBC, UBE2C, UBE2D2, UBE2D3, UBE2I, UBE2L6, UBE2N, UBE3A, UBE4B, UNC5B, UNC5C, UPB1, UPP1, USF1, USH1C, USP15, USP25, UTRN, UXS1, VAMP1, VANGL2, VAV1, VAV3, VCAM1, VCAN, VCL, VCP, VDR, VEGFA, VHL, VILL, VIM, VLDLR, VWA1, VWF, WASF1, WDR5, WDR5B, WFDC2, WNK1, WNT3, WNT4, WNT5A, WNT8B, WNT9B, WT1, WWTR1, XCL1, XRCC5, XRCC6, YWHAB, YWHAE, YWHAZ, ZAP70, ZBTB16, ZC3H12A, ZEB1, ZEB2, ZFAT, ZFHX4, ZFP36, ZFPM1, ZFPM2, ZNF804A, ZRANB1
